Gene lists read by software from the paper's tables and supplementary files (Rummagene). Names were converted to human gene symbols, whatever the organism studied; row order is not kept.

Genes (7): IRF5 MAPK13 PDCD1LG2 NOD2 LGALS9 NFKBIA CD14
Column: ijms-27-00409.nxml-Table_3-Gene; ijms-27-00409.nxml-Table_4-Gene

Genes (8): IRF5 CD14 MAPK13 GAPDH LGALS9 PDCD1LG2 NFKBIA NOD2
Column: ijms-27-00409.nxml-Table_5-Gene

Paper: PMC12786173
